Source: Rummagene, which extracts columns of genes from supplementary tables. Genes are given as human symbols even where the study used another organism, and not in the table's order.

Genes (9): ALKBH5, FTO, HNRNPA2B1, IGF2BP1, IGF2BP2, METTL14, METTL3, WTAP, YTHDF1
Column: 12935_2025_Article_4026.nxml-Table_1-m6A

Genes (14): AMIGO2, APC, CDKN1A, CPSF4, EGR1, EPPK1, ERBB2, GLS2, HK2, MMP13, MYC, POU5F1, PTCH1, TK1
Column: 12935_2025_Article_4026.nxml-Table_1-Related_targets

Genes (8): DDX5, EP300, GPX4, HMGB1, IRAK3, RIGI, STING1, TRAF6
Column: 12935_2025_Article_4026.nxml-Table_2-Related_targets

Paper: PMC12625235
